Paper: PMC13273282
Gene lists read by software from the paper's tables and supplementary files (Rummagene). Names were converted to human gene symbols, whatever the organism studied; row order is not kept.

Column: pnas.2528450123.sd02.xlsx-Wnt_Peaks_E_only_Genes-GREAT_version_4_0_4
Genes (649): ABCA4, ACAA2, ACKR3, ACTR3, ACVR1B, ADAMTSL1, ADCK5, ADCY7, ADD2, ALDH1L2, ANGPT1, ANXA3, AP3B1, APAF1, ARHGAP20, ARHGEF12, ARHGEF28, ARID1B, ARL4C, ARL4D, ASAP1, ASAP2, ASCC2, ASGR2, ASNSD1, ATG101, ATP23, ATP2B1, ATP6V1H, AXIN2, BAG2, BAMBI, BCL11B, BCL2L14, BICRA, BIRC3, BLVRA, BMP2, BMP2K, BMP4, BMP7, BMP8A, BNC2, BRD1, BRD7, BRPF1, BSX, C16orf78, C1S, C8orf48, CA2, CABYR, CACNG5, CADM1, CAGE1, CALCOCO1, CALM2, CAMK1G, CAMSAP1, CARD11, CASP9, CCDC60, CCDC68, CCND2, CCNJ, CCNO, CD5, CD96, CDKAL1, CEBPD, CELA2B, CELF2, CENPF, CEP112, CERK, CFAP418, CFAP54, CHRNA2, CHRNB3, CHSY3, CIBAR1, CLEC10A, CLEC14A, CLIC5, CLNK, CMKLR1, CNDP1, CNGB3, CNMD, CNTN4, CNTN6, COA1, COG6, COMTD1, COPS8, CPNE3, CPQ, CPXM1, CRH, CSMD1, CSPG4, CSTF2T, CTHRC1, CTNNB1, CTNNBL1, CTSL, CTTN, CUL3, CUX1, CUX2, CYP17A1, CYRIB, CYSLTR2, DCAF13, DCD, DCDC2C, DDHD1, DDI1, DDX31, DERL1, DHX29, DIAPH1, DIO2, DKK1, DLC1, DLGAP2, DLL1, DMAC1, DNAJB6, DNMT3A, DOCK10, DPCD, DRAM1, DSG3, DSG4, DSP, DSTYK, DTNBP1, DUSP6, DUX4, DYNC1I1, DYNC2H1, EBF4, EDN3, EDNRA, EEA1, EGFLAM, EGLN3, EHD2, EIF2AK1, ELL2, EMID1, ENC1, EPCAM, EPHA3, EPHA4, EPHA7, EPS8, ERC1, ERCC6L2, ERI1, ERLIN2, ERMARD, ERVMER34-1, ETV6, EVX1, EYA1, FAM114A2, FAM13B, FAM174A, FAM241A, FAM76B, FANCA, FASLG, FBN2, FBXL14, FBXO21, FBXW4, FDX1, FERMT1, FGF18, FGF9, FGFBP3, FGFR2, FHL2, FHOD3, FICD, FLACC1, FLRT3, FMO3, FNDC3A, FOXO1, FREM2, FRG2, FRMD6, FUT8, FZD10, FZD8, GADL1, GARIN6, GCH1, GDF6, GDNF, GGACT, GJA1, GLCE, GNS, GOLGA6A, GOLGA6B, GOLGA6D, GPC1, GPHN, GPI, GPR183, GPR55, GPR83, GPR84, GRAMD4, GRIA1, GRIK4, HABP2, HACL2, HAS2, HERC3, HES1, HIBADH, HINT1, HMCN1, HNRNPD, HOXC13, HRH4, HS2ST1, HS3ST1, HS6ST1, HSD17B3, HSF2, HUNK, ICA1, ICE2, ID2, IDH2, IFT140, IGFBP4, IKBKE, ING3, IRF2BP2, ISL1, ITM2B, ITM2C, ITPR2, ITPRID2, IZUMO1R, JARID2, JHY, KCNB1, KCNK18, KCNK2, KCNK9, KCNU1, KCTD10, KDM2B, KDM7A, KHDRBS3, KIRREL3, KITLG, KLF13, KLF6, KLRD1, KLRK1, KREMEN1, KRT23, KRT39, KRT72, KRT74, KRT80, KRTAP10-7, L1TD1, LAMA3, LAMC2, LEF1, LETMD1, LGALSL, LHFPL6, LIX1, LMNTD1, LMO4, LMX1A, LNPEP, LONRF1, LPAR1, LPCAT3, LPIN2, LRIG3, LRMDA, LRP12, LRRC52, LRRN1, LSM14A, LY6G6D, LYZL1, MACF1, MAFA, MAGEB5, MAML2, MAP1LC3B2, MAP3K9, MAPK13, MAPK14, MAPK4, MBL2, MBNL2, MBOAT2, MCOLN3, MCPH1, MCTP2, MDFI, ME3, MED27, MED4, MED6, MEGF11, MEOX1, METAP2, MGAT3, MGST3, MICU2, MIS18A, MPP7, MSRA, MSX1, MSX2, MTFR1, MTMR2, MTMR3, MTSS1, MTSS2, MUCL1, MUSK, MVK, MYLIP, MYO18B, MYO1H, MYO3B, MYO5B, MYOM1, NAB1, NAP1L5, NAT16, NBAS, NBEA, NCAPH, NCF2, NCK2, NDC1, NDUFB9, NECTIN3, NEDD1, NEURL1, NEURL3, NEUROD1, NEUROG1, NFE2L3, NHLRC3, NKD1, NMNAT2, NOX3, NOX5, NPAS3, NPVF, NR3C2, NRAP, NRG1, NRP2, NSG2, NSMCE2, NTM, NTNG1, NUDT4, NXPE2, OLA1, OPA1, OPRK1, OR10H4, OSBPL6, OTOR, OTOS, OTUD7A, OTULIN, OXSR1, P3H2, PACRGL, PANK2, PARD3B, PARP11, PATJ, PAWR, PBX1, PCDH7, PCDHGC5, PCSK1, PCSK2, PDE4D, PDE7A, PDE8B, PELI1, PGR, PHACTR3, PHETA1, PITRM1, PIWIL2, PKD2L2, PLAGL2, PLCG1, PLPP4, POFUT1, POMC, POU3F1, POU4F2, PPP1R3B, PRDM4, PRG4, PRKCA, PRKCQ, PRKRA, PRRX1, PRSS23, PSKH2, PSTPIP1, PTK2B, PTPN14, PTPRN2, PTPRO, PUM1, PUM2, PWP1, PXYLP1, RAB11A, RAB3C, RAD23B, RALBP1, RALGPS2, RAP2A, RAPGEF1, RASAL2, RASEF, RASGEF1B, RASL11B, RASSF3, RASSF8, RBBP5, RBM43, RCN2, REDIC1, RFC3, RGS3, RGS9, RHOB, RHOBTB2, RND3, RNF24, RNF34, RORA, RPA3, RPL34, RPLP1, RPS24, RRAGC, RRS1, RSPO2, RUNX1, SALL1, SAMD4A, SAXO1, SC5D, SDC3, SDK1, SEC23A, SEC23IP, SEL1L, SERINC5, SESN3, SETD4, SETMAR, SEZ6L, SFMBT2, SH2B2, SH3PXD2A, SHANK2, SKA1, SKAP2, SLAIN2, SLC12A2, SLC15A4, SLC18A2, SLC20A2, SLC22A13, SLC25A13, SLC2A13, SLC35B1, SLC35F5, SLC37A3, SLC39A14, SLC40A1, SLC41A2, SLC4A3, SLC52A2, SLC8A3, SMAD2, SMG7, SMIM1, SMIM23, SMOC1, SMYD2, SNTB1, SNTG1, SNX10, SNX19, SOST, SOX4, SP2, SP3, SP5, SP6, SP9, SPACA9, SPATA31D1, SPATA31E1, SPIDR, SPO11, SPOP, SPP2, SPRING1, SPRY1, SPSB4, SRGAP2, SSPN, ST3GAL4, STOML3, STON2, STRA6, STT3B, STX18, SUGT1, SULT1B1, SUPT3H, SUZ12, SYT1, TAB1, TAFA5, TAMALIN, TANC1, TBCA, TBX3, TCF4, TCF7L2, TDRP, TECTA, TESC, TEX35, TFAP2C, TFB1M, TFEB, TGFA, TGM3, TGM6, THBS4, TIFAB, TLE3, TM4SF4, TM9SF2, TM9SF4, TMEM106A, TMEM132C, TMEM132D, TMEM167A, TMEM182, TMEM204, TMEM233, TMEM242, TMEM92, TMTC4, TMX1, TNFSF18, TNKS, TNKS2, TNRC6C, TNS4, TOMM20, TOX3, TP63, TP73, TPGS2, TPM4, TRAPPC9, TRIB1, TRIO, TRIQK, TRMT9B, TRPC6, TRPV4, TSPAN12, TSPEAR, TSPYL5, TWSG1, UBAC1, UBE2G2, UBE2Q2, UBR3, ULK4, USP29, USP42, USP6NL, UTP6, VAV3, VEZT, VGF, VPS37C, VSTM2L, WAC, WASHC3, WBP1L, WDR11, WDR41, WDSUB1, WRN, WWTR1, XKR9, XYLT2, YAP1, ZBTB7C, ZC3H3, ZFAT, ZFPM2, ZHX2, ZHX3, ZIM2, ZMIZ1, ZNF385A, ZNF407, ZNF423, ZNF462, ZNF503, ZNF521, ZNF618, ZNF621, ZNF703, ZNF710, ZNF716, ZNFX1

Column: pnas.2528450123.sd02.xlsx-Wnt_Expression_and_Bound_Status-Gene
Genes (1731): AAAS, ABCA4, ABCD3, ABHD12B, ABHD2, ABI2, ACAA2, ACKR3, ACSL1, ACSL5, ACSS3, ACTL7B, ACTR1A, ACTR3, ACTR3B, ACVR1B, ACVR1C, ADAMTS17, ADAMTSL1, ADAMTSL4, ADARB1, ADCK5, ADCY1, ADCY6, ADCY7, ADD2, ADGB, ADGRG6, ADGRV1, ADK, AFAP1, AFF1, AGFG2, AGO2, AGPAT1, AGPAT4, AGT, AGTR1, AHCY, AIMP1, AKAP10, AKAP12, AKAP6, AKIRIN1, AKIRIN2, AKR1D1, AKR1E2, AKT1S1, AKT2, ALDH1L2, ALDH2, ALDH4A1, ALDH8A1, ALOX5AP, ALPK2, ALS2, AMZ2, ANGPT1, ANGPTL5, ANKRD13A, ANXA2, ANXA3, AOAH, AOPEP, AOX1, AP2A1, AP3B1, AP3M1, APAF1, APCDD1, ARAF, ARB2A, AREG, ARHGAP12, ARHGAP20, ARHGAP21, ARHGEF12, ARHGEF28, ARHGEF33, ARID1B, ARID5B, ARL3, ARL4A, ARL4C, ARL4D, ARMC12, ARPC4, ARPC4-TTLL3, ARRDC3, ASAP1, ASAP2, ASB14, ASCC2, ASCL2, ASGR2, ASMT, ASNSD1, ASPSCR1, ATAD2B, ATF1, ATG101, ATG16L1, ATG7, ATP10B, ATP23, ATP2B1, ATP5PD, ATP6V0A1, ATP6V1H, ATP8B1, ATP9A, ATRAID, AUH, AXIN2, B3GALNT2, B4GALNT4, B9D2, BAG2, BAHCC1, BAK1, BAMBI, BANF2, BBS9, BCAS1, BCAS3, BCCIP, BCL11B, BCL2L1, BCL2L14, BCL6, BCOR, BCR, BDH1, BHLHE40, BICD1, BICRA, BID, BIK, BIN3, BIRC3, BLID, BLVRA, BMAL1, BMP2, BMP2K, BMP4, BMP7, BMP8A, BMPER, BNC2, BRCA1, BRD1, BRD7, BRPF1, BSX, BTBD3, BTC, BTN1A1, BTN2A1, BTRC, BUD13, BZW1, C1GALT1, C1QTNF9, C1S, C1orf159, C21orf91, C6orf62, C8orf48, CA10, CA2, CABYR, CACNA1E, CACNA1S, CACNA2D3, CACNG5, CADM1, CAGE1, CALCOCO1, CALM1, CALM2, CALM3, CAMK1G, CAMSAP1, CAPRIN2, CARD11, CASP9, CASZ1, CATSPER3, CCAR2, CCDC170, CCDC60, CCDC68, CCL20, CCND1, CCND2, CCNJ, CCNK, CCNO, CCNT1, CCSER2, CCZ1B, CD164, CD226, CD248, CD36, CD5, CD83, CD93, CD96, CDC14B, CDC42EP4, CDC45, CDC7, CDH18, CDIPT, CDK18, CDK5, CDK6, CDKAL1, CDKN1C, CDKN3, CDS2, CEBPB, CEBPD, CELA2B, CELF2, CENPF, CENPN, CENPX, CEP112, CEP57, CEP83, CERK, CFAP418, CFAP54, CHAC1, CHD6, CHD7, CHGB, CHKA, CHPT1, CHRAC1, CHRNA2, CHRNB3, CHST15, CHSY3, CIBAR1, CKAP4, CKM, CKS1B, CLDN23, CLEC10A, CLEC14A, CLEC18A, CLIC1, CLIC5, CLIP1, CLNK, CLPTM1L, CLSTN2, CLVS1, CMC2, CMIP, CMKLR1, CMSS1, CNDP1, CNGB3, CNMD, CNOT8, CNTN3, CNTN4, CNTN6, CNTNAP2, COA1, COA4, COG2, COG6, COL18A1, COL21A1, COL27A1, COL4A1, COL9A3, COLEC12, COMMD6, COMMD7, COMMD9, COMTD1, COPS8, COPZ1, COTL1, COX14, COX20, COX4I2, CPEB4, CPLX2, CPNE3, CPNE4, CPPED1, CPQ, CPSF2, CPXM1, CPXM2, CRH, CRISP1, CRY2, CSMD1, CSNK1A1, CSNK1G3, CSNK2A1, CSPG4, CSRNP3, CSRP1, CST9, CSTF2T, CTHRC1, CTNNB1, CTNNBL1, CTSL, CTTN, CUL3, CUX1, CUX2, CWC27, CXXC1, CXXC5, CYP17A1, CYP24A1, CYP26B1, CYP2J2, CYP2S1, CYRIA, CYRIB, CYSLTR2, CYTH2, DAB1, DACH2, DAP3, DAXX, DCAF12L1, DCAF13, DCDC2C, DDHD1, DDIT3, DDX31, DEFB123, DEFB124, DEPDC1, DERL1, DGCR6, DHX29, DIAPH1, DIO2, DIO3, DISP1, DKK1, DKK3, DLC1, DLG1, DLGAP1, DLGAP2, DLL1, DLX2, DMAC1, DMRT1, DNAAF3, DNAH12, DNAH14, DNAJB6, DNMT3A, DOCK10, DOK6, DPCD, DPEP1, DPM1, DPP6, DRAM1, DRC3, DRD1, DSC1, DSCAM, DSG1, DSG3, DSG4, DSP, DST, DSTYK, DTL, DTNBP1, DUSP10, DUSP6, DYNC1I1, DYNC2H1, DYSF, E2F6, EBF4, EBNA1BP2, ECM1, EDAR, EDARADD, EDN3, EDNRA, EEA1, EED, EEF1D, EEF1E1, EFCAB3, EFNA3, EFNA4, EGFLAM, EGLN1, EGLN3, EHD2, EHD4, EIF2AK1, EIF2B4, EIF2S2, EIF3B, EIF4E, EIF5A, EIF5B, ELF3, ELK4, ELL2, ELMO1, EMID1, EMILIN3, EML4, EMP3, EN1, ENC1, ENOPH1, EPCAM, EPDR1, EPHA3, EPHA4, EPHA7, EPHB2, EPS8, ERC1, ERCC6L2, ERGIC1, ERI1, ERLIN2, ERMARD, ERVMER34-1, ESR1, ESRP2, ESRRB, ETNK1, ETS2, ETV1, ETV6, EVI5L, EVX1, EWSR1, EXOC2, EXPH5, EXTL3, EYA1, EYA2, F7, FABP1, FAM114A2, FAM133B, FAM13B, FAM174A, FAM241A, FAM3B, FAM53C, FAM76B, FAM86B2, FANCA, FANCC, FANCE, FANCF, FANCM, FASLG, FBLIM1, FBN2, FBXL14, FBXL22, FBXO21, FBXO31, FBXO42, FBXW4, FBXW7, FDX1, FERMT1, FGF18, FGF9, FGFBP3, FGFR1, FGFR2, FGGY, FHL2, FHOD3, FICD, FILIP1L, FKBP14, FKBP3, FKBP5, FLACC1, FLCN, FLRT3, FMO3, FNDC3A, FOS, FOXA2, FOXJ2, FOXL1, FOXO1, FOXP2, FOXP3, FOXQ1, FPGT, FPGT-TNNI3K, FRAS1, FREM2, FRG1, FRMD4A, FRMD6, FSAF1, FUT2, FUT8, FZD10, FZD3, FZD8, GABRB2, GADL1, GALNT3, GAPVD1, GAS2, GASK1B, GATA1, GATA5, GATB, GBE1, GBF1, GCC2, GCH1, GCLM, GDF6, GDNF, GET3, GGACT, GGH, GIMAP5, GIP, GIT2, GJA1, GLCE, GLDC, GLI2, GNA12, GNAI1, GNAI2, GNB2, GNS, GOLGA6A, GOLGA6D, GOLGA6L4, GPAM, GPATCH2L, GPC1, GPC6, GPCPD1, GPHN, GPI, GPR108, GPR132, GPR171, GPR183, GPR37L1, GPR55, GPR83, GPR84, GPRC5A, GPRC5D, GPX2, GRAMD1A, GRAMD4, GREB1, GRIA1, GRIA2, GRIK4, GRIPAP1, GSS, GSTP1, H3-5, H3C6, HAAO, HABP2, HABP4, HACL2, HAO1, HAS2, HAUS8, HDAC2, HERC3, HERPUD2, HES1, HEXIM1, HIBADH, HINT1, HINT2, HIVEP2, HLF, HMCN1, HMGN3, HNF4A, HNRNPA3, HNRNPD, HNRNPL, HNRNPLL, HNRNPUL1, HOOK1, HOXC13, HOXD1, HOXD3, HRH4, HS2ST1, HS3ST1, HS6ST1, HSD17B12, HSD17B3, HSD17B7, HSDL1, HSF2, HSFY2, HSPA13, HSPA4, HSPA8, HSPG2, HTR1E, HTR2C, HUNK, HYCC2, IBTK, ICA1, ICE2, ID1, ID2, IDH2, IER5, IFITM3, IFT140, IFT27, IGF1, IGFBP4, IGLL1, IHH, IKBKE, IL1R1, IL1R2, IL20RA, IL6ST, INAVA, ING1, ING3, INO80, INO80D, INPP5D, INSC, INSIG2, INTS7, IPO8, IQSEC3, IRF2BP2, IRS1, IRS2, IRX3, IRX5, ISL1, ISM1, ITCH, ITGA6, ITGB6, ITIH2, ITIH5, ITM2A, ITM2B, ITM2C, ITPR1, ITPR2, ITPR3, ITPRID2, IYD, JAG1, JAG2, JARID2, JHY, JUN, KANK1, KAT6B, KCNB1, KCNK2, KCNK9, KCNMB2, KCNQ1, KCNU1, KCTD10, KCTD15, KDM2B, KDM4C, KDM5D, KDM7A, KDM8, KDR, KHDRBS2, KHDRBS3, KHSRP, KIAA1217, KIF16B, KIF21B, KIF5B, KIF5C, KIRREL3, KITLG, KIZ, KL, KLF12, KLF13, KLF3, KLF4, KLF5, KLF6, KLHL29, KLHL4, KLHL8, KLRD1, KLRK1, KMT5C, KPNA2, KRABD4, KREMEN1, KRT23, KRT31, KRT37, KRT39, KRT72, KRT74, KRT80, KRTAP3-1, L1TD1, LAMA3, LAMC2, LARGE1, LBR, LBX2, LCA5, LDLRAD2, LEF1, LEMD1, LENG1, LETMD1, LGALS8, LGALSL, LGR5, LHFPL6, LIMS1, LIX1, LMBR1, LMCD1, LMNTD1, LMO4, LMO7, LMX1A, LMX1B, LNPEP, LOC102724560, LOC102724594, LONRF1, LPAR1, LPCAT3, LPIN2, LPP, LRATD2, LRIG1, LRIG3, LRMDA, LRP12, LRPPRC, LRRC4, LRRC41, LRRC52, LRRC7, LRRIQ3, LRRN1, LRRN2, LRRTM3, LRTM1, LSM14A, LSR, LY6G6D, LYPD6B, LYPLAL1, LYSMD4, LYZL1, LYZL2, MACF1, MAFA, MAGEA8, MAGED2, MAGEE1, MAML1, MAML2, MAML3, MAMSTR, MAP1LC3B2, MAP3K1, MAP3K8, MAP3K9, MAP7D1, MAPK13, MAPK14, MAPK4, MAPKAP1, MAPKAPK5, MARCKS, MARK1, MARK4, MBD6, MBL2, MBNL1, MBNL2, MBOAT2, MBTPS1, MCF2L, MCM3, MCOLN3, MCPH1, MCTP2, MDFI, MDM4, ME3, MEAK7, MED1, MED12L, MED13, MED27, MED4, MED6, MEDAG, MEGF11, MEIS2, MEOX1, METAP2, METTL9, MGAT3, MGAT5B, MGME1, MGST2, MGST3, MICAL3, MICU2, MINDY2, MIS18A, MKKS, MLLT6, MMD, MME, MOCS3, MON2, MPHOSPH9, MPP7, MRPL1, MRPL3, MRPL46, MRPL48, MRPL53, MRPL58, MRPS11, MRPS23, MSH5, MSRA, MSX1, MSX2, MTERF3, MTFR1, MTHFD1L, MTMR2, MTMR3, MTR, MTRFR, MTSS1, MTSS2, MTX3, MUCL1, MUSK, MVB12B, MVK, MX2, MYBPC1, MYBPH, MYC, MYCN, MYH9, MYL11, MYL12A, MYLIP, MYO18B, MYO1H, MYO3B, MYO5B, MYO9B, MYOM1, MYT1, NAA20, NAB1, NACA2, NAGLU, NANOG, NANOS3, NAP1L5, NARF, NAT16, NBAS, NBEA, NCAPH, NCF2, NCK2, NCOA3, NCOR2, NDC1, NDFIP2, NDRG2, NDUFA11, NDUFB1, NDUFB11, NDUFB9, NECTIN3, NEDD1, NEDD4L, NEDD9, NEFM, NEK2, NEURL1, NEURL3, NEUROD1, NEUROG1, NFAM1, NFATC2, NFATC3, NFE2, NFE2L2, NFE2L3, NFIA, NFRKB, NFYA, NHEJ1, NHLRC3, NKAIN3, NKD1, NLGN2, NMNAT2, NMNAT3, NOCT, NOL4L, NOTUM, NOX3, NOX5, NPAS3, NPIPB3, NPNT, NPSR1, NQO2, NR1D1, NR3C2, NR4A1, NR4A2, NR5A2, NR6A1, NRAP, NRBP1, NRF1, NRG1, NRP1, NRP2, NRSN1, NRSN2, NSMCE2, NSRP1, NTM, NTMT1, NTNG1, NTPCR, NUAK2, NUCB2, NUCKS1, NUDT4, NXPE2, NXT1, OARD1, OAT, ODAD1, ODAM, OGA, OGDH, OLA1, OLFM3, OMA1, OPA1, OPRK1, ORC2, OSBPL11, OSBPL6, OTOR, OTOS, OTUD1, OTUD7A, OTULIN, OXSR1, P3H2, PAAF1, PABPC4L, PACRG, PACRGL, PAFAH1B3, PAH, PAIP2B, PANK2, PAQR8, PARD3B, PARK7, PARP11, PATJ, PAWR, PAX1, PBX1, PCBD2, PCDH10, PCDH7, PCDHGC5, PCMTD2, PCNA, PCP4, PCSK1, PCSK2, PCSK4, PCSK5, PDE4D, PDE7A, PDE8B, PDGFA, PDIA4, PDLIM1, PDLIM2, PDPR, PDXDC1, PELI1, PEX14, PFDN4, PGR, PGRMC2, PHACTR1, PHACTR3, PHETA1, PHF3, PHLDA3, PHRF1, PHTF2, PIAS1, PIGK, PIK3C2A, PIK3C2B, PIM1, PIP4K2B, PITRM1, PITX3, PIWIL2, PKD2L2, PKDCC, PKHD1, PKNOX1, PLA2G2E, PLAGL2, PLCG1, PLCG2, PLEKHA8, PLEKHG1, PLGLB1, PLGLB2, PLPP3, PLPP4, PLXNC1, PMVK, POFUT1, POFUT2, POGLUT3, POLL, POLR1G, POLR2A, POLR3B, POMC, POR, POU3F1, POU5F1B, PPARD, PPFIA2, PPM1H, PPP1R13L, PPP1R3A, PPP1R3B, PPP1R3F, PPP2R5C, PPP2R5E, PPP6R3, PQBP1, PRAG1, PRDM10, PRDM4, PREX1, PRG4, PRICKLE3, PRKCA, PRKCI, PRKCQ, PRKRA, PRMT1, PROX1, PRPF6, PRPSAP1, PRR11, PRR14, PRR27, PRR5L, PRRX1, PRSS23, PRSS48, PSAPL1, PSD2, PSIP1, PSMA6, PSMF1, PSMG1, PSMG4, PSTPIP1, PTCH1, PTDSS1, PTGER4, PTGR3, PTK2B, PTK7, PTPA, PTPN1, PTPN14, PTPRN2, PTPRO, PTPRR, PTRH2, PTTG2, PUM1, PUM2, PWP1, PWWP2A, PXYLP1, PYGL, QPCTL, RAB11A, RAB3C, RAB3GAP2, RAB6A, RAD23B, RAD51B, RALBP1, RALGAPA2, RALGPS2, RALY, RAP2A, RAPGEF1, RAPH1, RASAL2, RASEF, RASGEF1B, RASL11B, RASSF10, RASSF2, RASSF3, RASSF8, RBBP5, RBBP6, RBM10, RBM15, RBM19, RBM43, RBMS1, RBP1, RCN2, RCOR1, RCOR3, REDIC1, REEP6, REV1, RFC3, RFK, RGCC, RGS3, RGS4, RGS9, RHBDD3, RHOB, RHOBTB2, RIC8B, RIN2, RMDN1, RMND5A, RND2, RND3, RNF157, RNF24, RNF32, RNF34, RNF43, RNF5, ROCK2, RORA, RPA3, RPL26L1, RPL34, RPLP1, RPN2, RPS24, RPS6KC1, RRAGC, RRAS2, RRBP1, RRS1, RSPO2, RUMY1, RUMY2, RUMY3, RUNX1, RUNX3, S1PR1, SACS, SALL1, SALL4, SAMD4A, SAMD9, SAXO1, SAXO4, SC5D, SCAND3, SCARB1, SCIN, SCLT1, SCN1B, SCN8A, SCRN3, SDC3, SDK1, SDK2, SEC14L1, SEC23A, SEC23B, SEC23IP, SEC24C, SEH1L, SEL1L, SELENOT, SEMA3B, SEMA7A, SERINC5, SERP2, SERPINB6, SERTAD2, SESN3, SETD1B, SETD3, SETD4, SETMAR, SEZ6L, SFMBT2, SGCG, SGCZ, SGK1, SGO1, SGPP1, SH2B2, SH3PXD2A, SH3RF3, SHANK2, SHB, SHC1, SHH, SHROOM1, SIAH2, SIRPA, SKA1, SKA2, SKAP2, SKOR1, SKOR2, SLAIN2, SLC12A2, SLC13A3, SLC15A4, SLC16A11, SLC16A6, SLC18A2, SLC19A3, SLC1A4, SLC20A2, SLC22A11, SLC22A13, SLC22A23, SLC23A2, SLC24A3, SLC25A13, SLC25A26, SLC25A28, SLC25A36, SLC25A51, SLC2A1, SLC2A13, SLC2A14, SLC2A3, SLC2A4, SLC30A1, SLC35B1, SLC35B3, SLC35D3, SLC35E2B, SLC35F5, SLC37A3, SLC39A10, SLC39A11, SLC39A14, SLC40A1, SLC41A2, SLC4A2, SLC4A3, SLC4A8, SLC52A2, SLC67A2, SLC6A4, SLC7A6, SLC7A6OS, SLC8A3, SLC9A2, SLCO4A1, SLF1, SLITRK2, SLX4IP, SLX9, SMAD2, SMC3, SMC6, SMG7, SMIM1, SMOC1, SMPD3, SMTN, SMYD2, SNAP25, SND1, SNRNP48, SNRPD2, SNRPE, SNTB1, SNTG1, SNX10, SNX17, SNX19, SNX20, SORBS1, SOS1, SOST, SOX12, SOX13, SOX18, SOX4, SOX6, SOX9, SP1, SP2, SP3, SP5, SP6, SP9, SPACA9, SPAG4, SPAG8, SPATA13, SPATA21, SPATA33, SPEN, SPIDR, SPON1, SPOP, SPP2, SPRING1, SPRY1, SPRY2, SPSB4, SPTBN5, SPTLC3, SRCAP, SRD5A3, SREK1IP1, SRF, SRGAP2, SRGAP2C, SRSF1, SRSF2, SS18, SSPN, SSR2, ST14, ST3GAL4, ST6GALNAC5, STARD13, STARD3NL, STEAP1, STK35, STOML3, STON2, STRA6, STT3B, STX18, STXBP2, STXBP5, SUCLG1, SUCNR1, SUCO, SUFU, SUGT1, SULF2, SULT1B1, SUPT3H, SUPT4H1, SUSD1, SUV39H1, SUZ12, SWSAP1, SYF2, SYK, SYN3, SYNCRIP, SYNGR4, SYT1, SYT7, TAB1, TACC1, TADA3, TAF15, TAF8, TAFA5, TAMALIN, TANC1, TARBP1, TARDBP, TBC1D10B, TBC1D17, TBC1D30, TBC1D7, TBCA, TBCE, TBL1XR1, TBX2, TBX20, TBX3, TBX4, TBX5, TCF20, TCF23, TCF4, TCF7, TCF7L2, TCFL5, TCIRG1, TCP11L1, TDRP, TEAD1, TECTA, TECTB, TENT5A, TENT5C, TERB2, TERT, TESC, TEX35, TFAP2C, TFB1M, TFCP2L1, TFEB, TGFA, TGFBR3, TGIF1, TGM3, TGM6, TH, THBS2, THBS4, THOC3, TIGD5, TIMM17B, TIMM44, TLE1, TLE3, TLR5, TM4SF1, TM4SF4, TM9SF2, TM9SF4, TMCC2, TMEM106A, TMEM120A, TMEM132C, TMEM132D, TMEM143, TMEM150C, TMEM151A, TMEM167A, TMEM170B, TMEM176A, TMEM177, TMEM182, TMEM204, TMEM217, TMEM218, TMEM233, TMEM242, TMEM256, TMEM26, TMEM260, TMEM41B, TMEM45B, TMEM60, TMEM74B, TMEM92, TMPO, TMTC1, TMTC4, TMX1, TMX4, TNFRSF19, TNFSF18, TNKS, TNKS2, TNRC6C, TNS3, TNS4, TOM1L1, TOM1L2, TOMM20, TOP1, TOX3, TP53RK, TP63, TP73, TPCN1, TPCN2, TPGS2, TPK1, TPM4, TPRG1, TPTE, TRAF3, TRAPPC9, TRIB1, TRIB2, TRIM24, TRIM27, TRIM67, TRIM69, TRIM8, TRIO, TRIP10, TRIQK, TRIR, TRMT9B, TRO, TRPC6, TRPM8, TRPV2, TRPV4, TSHZ1, TSHZ2, TSKS, TSLIG3A, TSPAN11, TSPAN12, TSPAN8, TSPEAR, TSPYL5, TTC7B, TTLL1, TTLL10, TTPA, TTPAL, TUBD1, TUSC3, TWSG1, TXN2, UBAC1, UBASH3B, UBC, UBE2G2, UBE2H, UBE2Q2, UBL7, UBR3, UBR5, UFD1, UGCG, UGGT1, UHRF2, ULK2, ULK4, UQCRC2, UQCRH, UQCRHL, UQCRQ, UROS, USP1, USP29, USP3, USP42, USP43, USP47, USP6NL, USP9Y, UTP6, VAPA, VAV3, VDAC1, VEZF1, VEZT, VGF, VGLL4, VMAC, VPS13C, VPS33A, VPS37C, VSNL1, VSTM2L, VTI1A, VWA8, WAC, WASF2, WASHC3, WBP1L, WBP4, WDR11, WDR27, WDR41, WDR70, WDSUB1, WIF1, WIPI1, WNT11, WNT4, WRAP53, WRN, WSB1, WWP1, WWTR1, XKR9, XYLT2, YAF2, YAP1, YWHAQ, YY1AP1, ZBED1, ZBED6, ZBTB38, ZBTB4, ZBTB40, ZBTB44, ZBTB46, ZBTB7C, ZC3H11A, ZC3H11B, ZC3H3, ZDHHC5, ZDHHC6, ZEB1, ZFAND3, ZFAT, ZFP14, ZFP36L1, ZFP36L2, ZFP64, ZFPM2, ZFY, ZHX2, ZHX3, ZIM2, ZKSCAN5, ZMIZ1, ZMYND8, ZNF114, ZNF217, ZNF281, ZNF287, ZNF300, ZNF337, ZNF33A, ZNF383, ZNF385A, ZNF385D, ZNF394, ZNF407, ZNF423, ZNF430, ZNF443, ZNF451, ZNF462, ZNF503, ZNF521, ZNF563, ZNF565, ZNF608, ZNF618, ZNF621, ZNF630, ZNF703, ZNF710, ZNF716, ZNF775, ZNF804B, ZNF875, ZNFX1, ZNG1E, ZNRF3, ZSCAN2, ZSWIM4, ZSWIM6, ZWINT
